Source: Rummagene, which extracts columns of genes from supplementary tables. Genes are given as human symbols even where the study used another organism, and not in the table's order.

Genes (15): RPS21 RPS19 PSMD1 RPS16 RPS5 RPS25 RPS27 RPS13 RPS20 RPS24 RPS17 RPS26 RPS18 RPS15 RPS23
Column: 12877_2023_4318_MOESM1_ESM.docx-4-Question
Caption: and intersections between elements was proposed and agreed upon by all investigators (Supplementary Fig. **1**)  Supplementary Material 1

Paper: PMC10552295
